Paper: PMC9179839
Gene lists read by software from the paper's tables and supplementary files (Rummagene). Names were converted to human gene symbols, whatever the organism studied; row order is not kept.

Column: cells-11-01802.nxml--Markers
Caption: the evaluation of GLUT1 (polyclonal, Cell Marque, Rocklin, CA, USA) expression was performed immunohistochemically (**Table 1**)  Antibody sources and interpretationCD8FoxP3CD68CD163PD-L1GLUT1
Genes (5): CD163 CD274 CD68 CD8A SLC2A1
